Paper: PMC5656630
Source: Rummagene, which extracts columns of genes from supplementary tables. Genes are given as human symbols even where the study used another organism, and not in the table's order.

Column: 41598_2017_Article_14020.nxml--Unnamed_0
Caption: into PiB− (SUVR < 1.5) or PiB+ (SUVR > 1.5). The results in Table **8**  General Linear Model analysis of the biomarkers in HC according to brain amyloid deposition (PiB−, SUVR < 1.5 and PiB+, SUVR > 1.5) at 18 and 54 month time points. Data are presented as Mean ± S.E., although statistical analysis was performed on the log10 value to better approximate a normal distribution. For IL-5, IL-6 and IL-17 the log10 conversion was performed on the (raw data + 1) in order to accommodate 0 valuesEGFIL12/23 p40IL-15IL-17MCP-1MMP-2Eot-3IL-5IL-6IL-7IL-10TARCTNF-aAng-2SCFEGFRLeptinPYY
Genes (14): IL10, IL7, KITLG, MMP2, IL17A, IL15, EGFR, PYY, IL6, TNF, CCL17, CCL2, EGF, IL5
